Paper: PMC12765864
Gene lists read by software from the paper's tables and supplementary files (Rummagene). Names were converted to human gene symbols, whatever the organism studied; row order is not kept.

Column: 41392_2025_2535_MOESM1_ESM.pdf-3-Antigen
Genes (14): PTPRC, CXCR4, CD5, FTL, ACSL1, TFRC, LPL, CD24, GCLC, CD36, FTH1, CD38, CD27, CD19
